Source: Rummagene, which extracts columns of genes from supplementary tables. Genes are given as human symbols even where the study used another organism, and not in the table's order.

Genes (7): EPAS1, FOXA2, GAPDH, HIF1A, PDGFB, VEGFA, VHL
Column: mmc1.docx-1-Gene_symbol

Paper: PMC10801253
